Paper: PMC4541322
Source: Rummagene, which extracts columns of genes from supplementary tables. Genes are given as human symbols even where the study used another organism, and not in the table's order.

Column: srep13118.pdf-0-Gene
Genes (11): MT-ND4L, MT-CYB, MT-ND3, MT-CO3, MT-ND4, MT-ATP6, MT-ND1, MT-ND6, MT-ATP8, MT-ND5, MT-ND2

Column: srep13118-s1.pdf-5-Unnamed_0
Caption: Supplementary Information
Genes (6): MT-ATP6, MT-ND4L, MT-ND3, MT-CO2, MT-CO3, MT-ATP8
